Paper: PMC11728111
Source: Rummagene, which extracts columns of genes from supplementary tables. Genes are given as human symbols even where the study used another organism, and not in the table's order.

Column: genes-15-01646.nxml-Table_2-Gene
Genes (8): IFT140 LRAT CRB1 SPATA7 LCA5 RDH12 TULP1 PRPH2

Column: genes-15-01646.nxml-Table_3-Gene
Genes (5): SPATA7 LRAT CRB1 PRPH2 LCA5
